Paper: PMC9764164
Gene lists read by software from the paper's tables and supplementary files (Rummagene). Names were converted to human gene symbols, whatever the organism studied; row order is not kept.

Column: main.nxml--Loss_of_heterozygosity_LOH
Caption: a CGP test (FoundationOne®CDx; F1CDx). The results of the F1CDx are as shown in **Table 1**  A. Summary of CGP test results. Table 1B. Summary of ICI treatment for MCT-MTTumor Mutation Burden (TMB)Microsatellite Instability (MSI)EGFRPIK3CATP53NFE2L2SETD2SPEN
Genes (6): EGFR, NFE2L2, PIK3CA, SETD2, SPEN, TP53
